Gene lists read by software from the paper's tables and supplementary files (Rummagene). Names were converted to human gene symbols, whatever the organism studied; row order is not kept.

Genes (1652): AAK1, AARS1, ABCC1, ABCF1, ABCF3, ABI1, ABL1, ABRAXAS1, ACAP2, ACBD3, ACIN1, ACLY, ACSS2, ACTA2, ACTR8, ADAR, ADD1, ADD3, ADRM1, AFDN, AFF1, AFF4, AFTPH, AGAP1, AGAP2, AGFG1, AGTRAP, AHCTF1, AHCYL2, AHDC1, AHNAK, AKAP1, AKAP10, AKAP11, AKAP13, AKAP8, AKAP8L, AKT1, AKT2, ALG3, ALYREF, AMPD2, AMPD3, ANKLE2, ANKMY2, ANKRD17, ANKRD27, ANKS1A, ANKZF1, ANLN, AP3D1, APBB2, APC, API5, APOBR, APPL1, ARFGAP2, ARFGAP3, ARFGEF1, ARFGEF2, ARFIP1, ARHGAP11A, ARHGAP15, ARHGAP17, ARHGAP30, ARHGAP31, ARHGAP32, ARHGAP35, ARHGAP39, ARHGAP4, ARHGAP45, ARHGAP9, ARHGDIA, ARHGDIB, ARHGEF1, ARHGEF2, ARHGEF6, ARHGEF7, ARID1A, ARID1B, ARID3A, ARID3B, ARID4A, ARID4B, ARL6IP4, ARL6IP6, ARPP19, ARPP21, ASAP1, ASF1A, ASMTL, ASPM, ASPSCR1, ASXL2, ATAD2, ATAD2B, ATAD5, ATE1, ATF2, ATF7, ATF7IP, ATG2B, ATN1, ATP13A1, ATP2B1, ATP6V0A2, ATRX, ATXN1L, ATXN2, ATXN2L, BABAM1, BACC1, BACH1, BAD, BAG4, BAIAP2, BAP1, BARD1, BAZ1B, BBX, BCAS3, BCKDK, BCL11B, BCL7A, BCL7C, BCL9, BCL9L, BCLAF1, BCLAF3, BCOR, BCR, BDP1, BEND3, BET1L, BICD1, BICD2, BICRAL, BIN1, BIN2, BLM, BLTP3A, BLTP3B, BMI1, BMP2K, BMS1, BNIP3L, BOD1L1, BOK, BOLA1, BOP1, BPTF, BRCA1, BRD1, BRD2, BRD8, BRD9, BRI3BP, BRIP1, BRPF3, BRWD1, BRWD3, BSDC1, BTAF1, BTBD10, BTF3, BUB1B, BUD13, C12orf43, C1orf35, C2CD2L, C2CD5, C5orf24, CABIN1, CABLES2, CACYBP, CALCOCO1, CALR, CAMK2G, CAMK4, CAMSAP1, CAMSAP2, CAMSAP3, CANX, CAP1, CAPG, CARD11, CARHSP1, CARMIL1, CARMIL2, CASC3, CASKIN2, CASP2, CASP8AP2, CATSPER2, CBFA2T2, CBL, CBLB, CBLL1, CBX1, CBX3, CBX4, CBX5, CBX8, CC2D1A, CCAR2, CCDC12, CCDC43, CCDC6, CCDC86, CCDC88A, CCDC9, CCNE2, CCNK, CCNL1, CCNL2, CCNT1, CCNYL1, CCP110, CD2AP, CD2BP2, CD5, CD7, CD79A, CDC20, CDC23, CDC26, CDC37, CDC42BPA, CDC5L, CDCA2, CDCA3, CDK1, CDK11B, CDK12, CDK13, CDK16, CDK17, CDK5RAP2, CDK6, CDK7, CDK9, CDKN1B, CDKN2AIP, CDV3, CDYL, CEBPB, CENPA, CENPC, CENPF, CENPN, CENPQ, CENPU, CEP131, CEP170, CEP250, CEP350, CEP55, CEP72, CEP97, CERS2, CERT1, CETN2, CFAP97, CFDP1, CFL1, CGGBP1, CHAF1A, CHAF1B, CHAMP1, CHCHD6, CHD1, CHD2, CHD3, CHD4, CHD6, CHD8, CHD9, CHEK1, CHMP7, CHTOP, CIC, CIRBP, CIRSR, CIT, CIZ1, CKAP2, CLASP1, CLASP2, CLASRP, CLCN7, CLIC1, CLINT1, CLIP1, CLIP4, CLK2, CLK3, CLN6, CLNS1A, CLSPN, CLTC, CNOT12, CNOT2, CNOT3, CNOT4, CNPY2, COG5, COIL, COPA, COPS3, CORO1A, CORO7, CPEB3, CRACD, CRAMP1, CREB1, CREBZF, CRKL, CRTC2, CSDE1, CSNK1A1, CSNK1D, CSNK1E, CSPP1, CSTF2, CTDP1, CTDSPL2, CTPS1, CTR9, CTTN, CUL4B, CUX1, CWC15, CWC22, CWC25, CWC27, CXCR4, DAP, DARS1, DBN1, DBNL, DCAF5, DCK, DCLRE1A, DCLRE1C, DCP1A, DCP1B, DCP2, DDI2, DDX10, DDX17, DDX18, DDX20, DDX21, DDX23, DDX27, DDX39A, DDX41, DDX46, DDX5, DDX50, DEK, DENND1A, DENND1B, DENND1C, DENND4A, DENND4B, DENND4C, DFFA, DGCR8, DGKZ, DHCR7, DHX29, DHX34, DHX9, DIAPH1, DIDO1, DKC1, DLGAP4, DLGAP5, DMAP1, DMTN, DMXL1, DMXL2, DNAJA1, DNAJB2, DNAJC2, DNAJC6, DNM1, DNM1L, DNMBP, DNMT1, DNTTIP2, DOCK11, DOCK2, DOCK4, DOCK7, DOP1B, DOT1L, DPF2, DROSHA, DSG2, DSN1, DTWD2, DUT, DYNC1I2, DYNC1LI1, DYRK1A, E2F8, EBAG9, ECE1, ECT2, EDC3, EDC4, EEF2, EEF2K, EEFSEC, EEPD1, EFTUD2, EHBP1, EI24, EIF2AK2, EIF2AK3, EIF2D, EIF2S2, EIF3A, EIF3CL, EIF3D, EIF3G, EIF3M, EIF4B, EIF4EBP1, EIF4ENIF1, EIF4G1, EIF4G2, EIF4G3, EIF5, EIF5B, EIF6, ELF1, ELF2, EMC4, EMD, EML3, EML4, EMSY, ENGASE, ENSA, EP400, EPB41, EPB41L2, EPN1, EPS15L1, ERBIN, ERC1, ERCC6, ERCC6L, ESCO2, ESS2, ESYT1, ESYT2, ETV3, ETV6, EVL, EXO1, EXOC1, EXOC4, EXOSC5, EZH2, EZR, FAM110C, FAM117A, FAM117B, FAM120A, FAM133B, FAM161A, FAM169A, FAM193A, FAM234A, FAM53B, FAM53C, FANCI, FARSA, FBRSL1, FBXO38, FBXO42, FCHO1, FCHO2, FEN1, FHIP2A, FIP1L1, FKBP15, FKBP4, FKBP5, FKBP8, FLNA, FLNB, FMNL1, FNBP4, FNDC3A, FOXK1, FOXK2, FRMD4A, FRMD8, FRYL, FTH1, FTO, FTSJ3, FUBP3, FXR1, FYB1, FYTTD1, FZR1, GAPDH, GAPVD1, GAS2L1, GAS7, GATAD2A, GATAD2B, GBF1, GCFC2, GFI1, GFPT1, GIGYF2, GIMAP5, GIMAP6, GINS2, GIT1, GIT2, GLCCI1, GLYR1, GNL1, GOLGA3, GOLGB1, GON4L, GORASP2, GOSR1, GPATCH2, GPATCH4, GPATCH8, GPBP1L1, GPHN, GPR84, GPS1, GRAMD1A, GRAP2, GRK6, GRSF1, GSDMD, GSK3B, GTF2B, GTF2F1, GTF2H1, GTF2I, GTF3C1, GTF3C4, GTPBP4, GTSE1, GYPC, GZF1, H1-0, H1-10, H1-3, H2AX, H2BC12, H3C1, H4C1, HACD3, HADH, HASPIN, HAUS6, HAUS8, HBS1L, HCFC1, HCLS1, HDAC1, HDAC4, HDAC5, HDAC6, HDGF, HDGFL2, HDGFL3, HECTD1, HECTD4, HELB, HELLS, HERC1, HEXIM1, HGS, HIRIP3, HIVEP1, HIVEP2, HJURP, HMGA1, HMGCR, HMGCS1, HMGN1, HMGN2, HMGN3, HMGN4, HMGXB4, HMX3, HNRNPA0, HNRNPA1, HNRNPA2B1, HNRNPA3, HNRNPAB, HNRNPC, HNRNPCL1, HNRNPD, HNRNPF, HNRNPH2, HNRNPH3, HNRNPK, HNRNPL, HNRNPLL, HNRNPM, HNRNPU, HNRNPUL2, HOOK3, HP1BP3, HSD17B4, HSH2D, HSP90AA1, HSP90AB1, HSPA8, HSPD1, HSPH1, HTATSF1, HTT, HUWE1, IFI16, IFT54, IGF2BP1, IGF2BP3, IKBKB, IKZF1, IKZF2, IL32, ILF2, ILF3, IMMT, INCENP, INF2, ING5, INTS10, INTS12, INTS3, INVS, IQGAP2, IRAG2, IRF2, IRF2BP1, IRF2BPL, ISL2, ITK, ITPKB, ITPR1, ITPRID2, ITSN1, IWS1, JADE1, JARID2, JMJD1C, JMJD6, JMY, JPT1, JUN, JUND, KANK4, KANSL3, KARS1, KAT6A, KAT6B, KAT7, KATNIP, KBTBD11, KCNAB2, KCTD12, KDM2A, KDM2B, KDM5A, KHDC4, KHSRP, KIAA0930, KIAA1143, KIDINS220, KIF14, KIF15, KIF1B, KIF1C, KIF20A, KIF21B, KIF22, KIF3A, KIF4A, KIF7, KLC2, KLC4, KLF13, KMT2A, KMT2B, KMT2C, KMT2D, KMT2E, KNL1, KPNA2, KPNA3, KRI1, L3MBTL2, L3MBTL3, LAMTOR1, LARP1, LARP4B, LASP1, LAT, LBR, LCK, LCOR, LCP2, LDB1, LDLRAP1, LEF1, LEMD2, LEMD3, LENG1, LEO1, LIG3, LIMA1, LIMD1, LIN54, LMNB1, LMNB2, LMO7, LPIN1, LPXN, LRBA, LRCH1, LRCH3, LRIF1, LRRFIP1, LRSAM1, LSM11, LSM14A, LSP1, LUC7L, LUC7L2, LUC7L3, LUZP1, LYSMD2, LZTS1, MACF1, MACO1, MACROH2A1, MAD2L1, MADD, MAGED2, MAP1A, MAP1S, MAP2K2, MAP3K4, MAP4, MAP4K4, MAP4K5, MAP7D1, MAPK6, MAPRE2, MAPT, MARCKSL1, MARK3, MATR3, MAVS, MBD4, MBLAC1, MBP, MCM10, MCM2, MCM3, MCM3AP, MCM4, MCRIP2, MDC1, MDM4, MDP1, MECP2, MED1, MED12, MED12L, MED24, MED26, MEF2D, MEN1, MEPCE, METAP2, METTL16, METTL18, METTL3, MFAP1, MFF, MGA, MGME1, MGMT, MIA2, MIA3, MICAL3, MICALL1, MIDEAS, MIER3, MIS18BP1, MKI67, MLLT1, MLX, MOB1B, MOCS2, MON1B, MPHOSPH10, MPHOSPH8, MPHOSPH9, MPZL1, MRNIP, MRPS27, MSH6, MSL1, MSL2, MSL3, MSN, MTA2, MTBP, MTCL2, MTDH, MTF2, MTFR1, MTFR1L, MTMR14, MTMR3, MTSS2, MVB12A, MYBBP1A, MYBL2, MYCBP2, MYEF2, MYH10, MYH9, MYO18A, MYO1G, MYO9B, N4BP1, N4BP2, NACA, NAP1L4, NARF, NASP, NBEAL2, NBN, NCAPD2, NCAPH, NCBP1, NCOA2, NCOA3, NCOA5, NCOA7, NCOR1, NCOR2, NDE1, NDRG1, NDRG2, NDRG3, NDUFAF2, NECAP2, NEDD4L, NEK9, NELFE, NFATC1, NFATC2, NFATC3, NFKB2, NFRKB, NHERF1, NIFK, NIN, NIPBL, NISCH, NKAP, NKAPD1, NKTR, NMT1, NMT2, NOC2L, NOL10, NOL4L, NOL8, NOLC1, NONO, NOP2, NOP56, NOP58, NOPCHAP1, NPM1, NR2C2, NRDC, NRF1, NSD3, NSFL1C, NSMCE3, NSMCE4A, NSRP1, NSUN5, NTHL1, NUCKS1, NUCLEOLIN, NUDC, NUDCD3, NUFIP2, NUMA1, NUP153, NUP160, NUP210, NUP214, NUP35, NUP93, NUP98, NXF1, OBI1, OGFR, ORC2, ORC3, OSBP, OSBPL11, OSBPL3, OSBPL8, OSTF1, OTUD4, OXSR1, PA2G4, PABPN1, PACS1, PAG1, PAICS, PAK2, PAK4, PALB2, PAPOLA, PAPOLG, PARN, PARP2, PARP4, PARP8, PASK, PATL1, PBK, PBRM1, PCF11, PCGF6, PCM1, PCNP, PCNT, PCYT1A, PDAP1, PDE3B, PDE4DIP, PDHA1, PDLIM2, PDLIM5, PDLIM7, PDS5A, PDS5B, PDXDC1, PEA15, PEAK1, PECAM1, PELP1, PER1, PEX1, PEX16, PEX19, PFKFB2, PFN1, PGM2, PGRMC1, PGRMC2, PHACTR4, PHAX, PHC3, PHF14, PHF2, PHF20, PHF3, PHF6, PHIP, PHRF1, PIK3R4, PIKFYVE, PIMREG, PJA1, PJA2, PLCB1, PLCB3, PLCG1, PLCH1, PLEKHA1, PLEKHA7, PLEKHF2, PLEKHG2, PLEKHO2, PML, PMS2, PNISR, PNKP, PNN, PNPLA2, PNPT1, POGZ, POLR1A, POLR1D, POLR1G, POLR2A, POLR2M, POLR3C, POM121C, POMP, POP1, POU2F1, PPFIA1, PPFIA3, PPFIBP1, PPHLN1, PPID, PPIE, PPIG, PPIL1, PPIP5K2, PPM1G, PPM1H, PPME1, PPP1R10, PPP1R11, PPP1R12A, PPP1R18, PPP1R2, PPP1R7, PPP1R9B, PPP2R5D, PPP2R5E, PPP3CB, PPP4R2, PPP6R1, PPP6R2, PPP6R3, PRCC, PRDM2, PRDX3, PRIMPOL, PRKAA1, PRKAB1, PRKAG2, PRKCA, PRKCB, PRKCH, PRKD2, PRKDC, PRP4K, PRPF3, PRPF31, PRPF38A, PRPF38B, PRPF40A, PRPF6, PRR14L, PRRC2A, PRRC2B, PRRC2C, PSD4, PSIP1, PSMD4, PSME1, PTBP1, PTBP3, PTDSS2, PTGES3, PTMS, PTPN1, PTPN2, PTPN23, PTPN6, PTPN7, PTPN9, PTPRCAP, PUM1, PUM2, QSER1, R3HDM1, RAB11FIP1, RAB11FIP5, RAB27A, RAB3GAP1, RAB3IL1, RAB8A, RAB8B, RABEP1, RABGAP1, RABGEF1, RABL6, RACGAP1, RAD18, RAD21, RAD51AP1, RAD54L2, RAD9A, RAF1, RAI1, RALBP1, RALGAPA1, RALGPS2, RALY, RANBP1, RANBP2, RANBP3, RAP1GAP, RAP1GAP2, RAPGEF1, RAPGEF2, RAPGEF6, RASAL3, RB1, RBBP6, RBBP8, RBL2, RBM10, RBM12, RBM12B, RBM14, RBM15, RBM15B, RBM17, RBM23, RBM25, RBM26, RBM33, RBM39, RBM5, RBM6, RBM7, RBM8A, RBMX, RBMX2, RCSD1, REEP4, RELCH, REPS1, RERE, RESF1, REST, RETREG2, RETREG3, REV3L, RFC1, RFTN1, RGS14, RGS3, RIF1, RIMS3, RING1, RIOK2, RIOX1, RIPK1, RLIM, RMI1, RNASEH1, RNF113A, RNF14, RNF169, RNF2, RNF213, RNF214, RNH1, RNPS1, ROCK1, RPA1, RPAP2, RPAP3, RPL12, RPL13, RPL19, RPL26, RPL27A, RPL29, RPL32, RPL34, RPL36A, RPLP2, RPRD2, RPS10, RPS2, RPS3A, RPS6KC1, RRAGC, RRBP1, RREB1, RRM1, RRP12, RRP15, RRP1B, RRP9, RSAD1, RSBN1, RSF1, RSL1D1, RSRC2, RTF1, RUNX1, SACK1H, SAFB, SAFB2, SAMD1, SAP130, SART1, SASH3, SATB2, SBNO1, SCAF1, SCAF11, SCAF4, SCAF8, SCAMP1, SCAMP2, SCAMP3, SCD, SCML2, SCRIB, SCRN2, SCYL3, SDAD1, SDE2, SEC13, SEC16A, SEC22B, SEC23IP, SEC24C, SEC61A1, SEC62, SEC63, SECISBP2, SELPLG, SEMA4A, SEMA4D, SENP1, SENP6, SENP7, SERBP1, SET, SETD2, SETD5, SF3A3, SF3B1, SF3B2, SFT2D2, SGO1, SGO2, SH3BP5L, SH3KBP1, SIK2, SIN3A, SIN3B, SINHCAF, SIPA1, SIPA1L1, SIPA1L2, SIRT1, SIRT6, SIT1, SKI, SLA, SLAIN1, SLAIN2, SLBP, SLC16A1, SLC16A7, SLC19A1, SLC2A1, SLC39A6, SLC3A2, SLC4A1AP, SLC4A4, SLC4A7, SLC66A2, SLC9A1, SLF2, SLIRP, SLK, SLMAP, SLTM, SLU7, SMAP2, SMARCA2, SMARCA4, SMARCA5, SMARCAD1, SMARCC1, SMARCC2, SMARCE1, SMC3, SMC5, SMC6, SMG1, SMG8, SMG9, SMNDC1, SNIP1, SNRNP200, SNRNP70, SNRPC, SNW1, SNX1, SNX11, SNX15, SNX17, SOAT1, SON, SORBS1, SOS1, SP100, SP110, SPAG1, SPAG9, SPEN, SPG21, SPINDOC, SPTAN1, SPTBN1, SQSTM1, SRCAP, SREK1, SRFBP1, SRP68, SRPK1, SRPK2, SRPRA, SRPRB, SRRM1, SRRM2, SRRM3, SRRT, SRSF1, SRSF10, SRSF11, SRSF2, SRSF3, SRSF4, SRSF5, SRSF6, SRSF7, SRSF8, SRSF9, SSBP3, SSBP4, SSH2, SSR1, SSRP1, ST13, STAG1, STAG2, STAMBPL1, STARD3NL, STAT3, STAU2, STIL, STIM1, STIM2, STING1, STIP1, STK10, STK39, STK4, STMN1, STOML2, STRBP, STRN, STUB1, STX10, STX17, STX4, STX7, SUB1, SUGT1, SUN2, SUPT16H, SUPT6H, SYMPK, SYNE1, SYNJ1, SYNJ2, SYNRG, SYTL1, TAB2, TACC1, TACC3, TAF11, TAF15, TAF2, TAF6, TAGLN2, TANC1, TANK, TASOR, TASOR2, TAX1BP1, TBC1D1, TBC1D15, TBC1D22B, TBC1D5, TBCB, TBL1XR1, TCEA1, TCEAL3, TCF12, TCF20, TCF3, TCF7, TCOF1, TDP1, TERF1, TERF2, TESPA1, TEX2, TEX264, TFE3, TFPT, TFRC, TGS1, THEMIS, THOC2, THRAP3, THUMPD1, THYN1, TIMM50, TIPIN, TIPRL, TJP2, TJP3, TK1, TLE3, TLE4, TLK2, TMCC1, TMEM131, TMEM184B, TMEM214, TMEM230, TMEM237, TMEM38B, TMF1, TMPO, TMSB4X, TMX1, TNFAIP3, TNRC6B, TNRC6C, TOM1, TOMM20, TOMM40, TOMM70, TOP2A, TOP2B, TOPORS, TOR1AIP1, TP53BP1, TP53RK, TPD52, TPD52L2, TPR, TPX2, TRA2A, TRA2B, TRAF3IP3, TRAFD1, TRAPPC10, TRAPPC8, TRERF1, TREX1, TRIP10, TRIP12, TRIP13, TRMT1, TRMT10A, TRMT10C, TRMT6, TRRAP, TSC2, TSC22D4, TSHZ1, TSLIG2, TTC1, TTC28, TTC33, TTC7B, TTF1, TTF2, TUBA1B, TUBB, TUT4, TUT7, U2AF1, U2SURP, UBA5, UBAP1, UBAP2L, UBASH3A, UBE2J1, UBE2O, UBE4A, UBE4B, UBN1, UBN2, UBR4, UBR5, UBR7, UBTF, UBXN7, UFD1, UFL1, UIMC1, URI1, USP1, USP10, USP11, USP20, USP24, USP28, USP32, USP36, USP4, USP42, USP8, UTP14A, UTP18, UTP20, UTP3, VAMP2, VAMP5, VAPA, VAPB, VAV1, VCF1, VCP, VCPIP1, VGLL4, VIM, VIPAS39, VIRMA, VPS11, VPS13C, VPS26B, VPS35L, VPS4A, VPS4B, VPS72, VRK1, VRK3, VSIR, WAC, WAPL, WASHC2C, WASHC4, WBP11, WBP4, WDHD1, WDR24, WDR3, WDR37, WDR4, WDR43, WDR44, WDR47, WDR70, WDR74, WEE1, WIPF1, WNK1, WRN, WRNIP1, WWP2, XAB2, XPC, XRCC1, XRCC4, XRCC5, XRCC6, YAF2, YBX1, YEATS2, YLPM1, YTHDC1, YWHAZ, YY1, ZBTB1, ZBTB10, ZBTB14, ZBTB6, ZBTB7A, ZC2HC1A, ZC3H11A, ZC3H13, ZC3H14, ZC3H15, ZC3H18, ZC3H4, ZC3HAV1, ZC3HC1, ZCCHC17, ZCCHC7, ZCCHC8, ZDHHC5, ZEB1, ZFAND3, ZFP36L1, ZFP36L2, ZFP91, ZFPM1, ZFYVE16, ZKSCAN8, ZMYM4, ZMYND11, ZMYND8, ZNF148, ZNF217, ZNF24, ZNF276, ZNF280C, ZNF280D, ZNF281, ZNF318, ZNF326, ZNF512B, ZNF592, ZNF593, ZNF609, ZNF622, ZNF638, ZNF641, ZNF687, ZNF691, ZNF711, ZNF740, ZNF768, ZNF800, ZNF830, ZNRF2, ZRANB2, ZRSR2, ZSCAN5B, ZSWIM8, ZYX, ZZZ3
Column: NIHMS1604499-supplement-11.xlsx-pSpT_clustered_foldchangeData_F-Unnamed_0
Caption: our data using DAVID. Along with analysis of additional phospho-serine and phospho-threonine peptide sites (**Supplemental Table 3**)

Genes (108): AFAP1, AHCTF1, AKT2, AMPD2, ATN1, ATXN2L, BIN2, BRPF3, C9orf78, CALU, CBL, CD3D, CD7, CDK12, CDK7, CFAP97, CFL1, CHD1, CIRSR, CLASP1, CLNS1A, CLSPN, COPS3, CTPS1, CWC22, DDX50, DNAJC5, DPF2, EIF4B, EMC4, FAM169A, GART, GRAP2, GRSF1, H2BC12, HBS1L, HNRNPA3, HNRNPC, HNRNPH3, HSP90AA1, HSP90AB1, HTATSF1, ITK, KHDRBS1, KHSRP, LARP4B, LAT, LEF1, LPXN, MAP4, MAPK14, MATR3, MCM3, MTA2, NBN, NKTR, NUCKS1, NUP210, PECAM1, PLCG1, POLR1D, PRRC2A, PTPN1, PTPN6, RABL6, RBM10, RBM14, RBM15B, RIF1, RPL19, RPL36A, RSF1, RTF1, SCML2, SF1, SIT1, SLC4A7, SLTM, SMARCAD1, SMARCC1, SRRM1, SRRM2, SRSF1, SRSF10, SRSF8, SRSF9, SSBP1, SSRP1, STARD3NL, TACC3, TAF15, TAGLN2, TBC1D9B, TBCB, TCP1, THRAP3, TMEM230, TOP2B, TP53BP1, TRA2A, TRA2B, TRIP12, TUBA1B, VAV1, VCP, VIM, VIPAS39, ZC3H13
Column: NIHMS1604499-supplement-10.xlsx-Waves-Unnamed_0
Caption: 108 individual proteins and were activated in four distinct, temporal phosphorylation waves (Fig. 5, **Supplemental Table 2**)

Paper: PMC8009053
